Paper: PMC10132444
Gene lists read by software from the paper's tables and supplementary files (Rummagene). Names were converted to human gene symbols, whatever the organism studied; row order is not kept.

Column: 13287_2023_3305_MOESM1_ESM.docx-0-Abbreviations
Caption: The materials used for cell cultures and characterization are listed in Additional file **1**  Additional file 1. Fig. S1: Wright–Giemsa staining images of erythroblasts for transfection. Erythroblasts were counted every two to three days to determine the time of transfection. When the proportion of erythroid progenitor cells reached 80% or more of the cell population, the cells were considered ready for transfection. This threshold was usually reached on day seven of erythroblast expansion. (400 × magnification, scale bar = 20 μm). Fig. S2: Transcriptomic analysis of hiPSCs and hiPSC-differentiated erythroid cells. (A) Comparison of transcriptomes in hiPSCs derived from different sources. (B) Transcriptomic changes during differentiation. (C) Comparison of globin gene expression levels in hiPSC-differentiated erythroid cells on day 27. Abbreviations: PB, peripheral blood; CB, cord blood; BM, bone marrow; HB, hemoglobin. Table S1: List of materials used in this study. Table S2: Primers used for hemoglobin composition analysis
Genes (9): BMP4, FN1, KITLG, IL3, TF, VEGFA, EPO, PRSS3, TCN1
